Paper: PMC6675628 (part 2 of 7)
Source: Rummagene, which extracts columns of genes from supplementary tables. Genes are given as human symbols even where the study used another organism, and not in the table's order.

Column: NIHMS1525286-supplement-Sup_Table_4.xlsx-G3-1-gene
Caption: both tumor cell clusters, and non-tumor cell clusters (i.e., endothelium, monocytes/microglia, lymphocytes) (Extended Figure-6, **Supplementary Table 4**)
Genes (2115): NKX2-2 HEPN1 LDB2 SHKBP1 EIF4EBP1 PRMT9 PAIP2 UBL3 GGH CD47 MT-ND2 DBF4 FOSL2 B2M GAP43 OSBPL1A TMEM97 BASP1 NECAP1 HSPB1 RPL30 MLLT3 COPS9 NUAK1 STAT1 NTM VSIR BACE2 MEF2C INSIG1 RIC3 LRPAP1 OAT TPPP3 UFL1 TGFBR1 SLC25A23 NAP1L1 SNX6 FAAP20 TNR ASAP1 ARL6IP1 PLIN3 RAD51C PPDPF HNRNPD SMAD1 ATP1B3 RPLP0 PCLO B3GNT5 PDIA4 ANO2 ACSL6 TIMELESS CAPNS1 RPL26 VCAN NRXN2 CYYR1 PDIA6 YPEL3 DNER KCNA5 SERPINB9 LINGO2 CHAF1A MAP1LC3B RILPL2 TCN2 ITM2C DPP7 CPNE6 HACD4 C1orf162 ARL6IP6 APBB1 TRIM58 CTNNAL1 RPL29 PHF19 NNAT ZFAND5 DPP6 PRKCH VSTM2L HDAC2 CDKN2C ANAPC11 FTL PAGE2 ARHGAP11A PSMA7 TMED3 SELENOT KLF6 ZNF385A KHDRBS2 EEF1A1 WBP11 SPARCL1 STMN2 TAP1 LITAF ROM1 ZFP36L1 CLEC14A GSTO1 SRGN PLAAT4 CTHRC1 PBRM1 IL1B ELAVL3 CMTM3 LGALS1 BIN1 RPL19 ELF1 AKAP12 AOAH HAT1 GPM6A PRCP PAXX S100A10 SORT1 HOPX RHOA RPS18 HLA-DQB1 ENG PDE6G REV3L FUCA1 DENND5A SHFL GTF3A UBE2C HNRNPA1 NOSTRIN MEOX2 SNX10 MIB1 TMEM134 LYPD1 ENTPD1 MNDA CCN2 ABHD14A LUZP2 PIM3 CD320 GDI2 GASK1B FGL2 PDE4DIP MAFF ELMO1 CSTA REEP2 CEND1 BCAT1 HLA-A TCF7L2 IER3 GCC2 EMC7 PRLR LMNB2 SKIL EZH2 SCD5 CYTIP SKA2 MSH6 PLXND1 TAFA4 SYNCRIP CELF2 LRRFIP1 RAP1B RGS3 GUSB SGO2 WSB1 SP110 CCDC181 C3 MS4A4A SHISA4 IL6ST HEBP1 C11orf96 IRF8 JPT1 NFIA IFI6 PCNA TSPAN15 SERP1 S1PR1 SPRY1 ISG15 TRIM47 BCL2A1 KRT10 NEUROG1 SAMD3 MFAP4 BRI3 NOP56 CLU RCAN1 HES4 CYBA BLVRB NRN1 TMEM109 ENC1 BARD1 PRKDC HTATIP2 HIP1R PDCD6 OLFML3 RFXANK MTHFD2 FEN1 LPCAT2 PLTP GPM6B ANKRD12 SLC18B1 CDCA3 SQOR CX3CL1 ATP6AP2 FANCF GINS2 IPO11 VCL ABHD17A STMN4 LAPTM5 AP1B1 FXYD6 BRD3OS ASS1 ACTB IRF7 RGS1 NPL CD86 COL27A1 PSAT1 PTPN12 GRIA2 ANXA7 FCGR3A C12orf57 HES6 LRRC4C FLNA UTRN GPSM3 DST PBK LGALS3 MAPRE1 BSG ETFRF1 DLC1 MT1X NTAN1 CXXC5 IL18 ZDHHC14 CMC2 CD82 CCL3L1 LARP6 ARHGAP29 STK17B FBXO32 TP53I3 CEP152 ANXA5 BAX GGCT C1QC TAPBP CENPK VWF ENPP2 TCEAL7 RPL41 RER1 MYL6 SCG3 VWA1 ANP32E GIMAP7 CDCA8 PRSS23 GATM ATP2B1 ARHGAP21 HEPACAM CTSB CD74 RPL27 SERP2 HEXB ACSL3 TRA2B COL4A1 CIAO2A ZBTB16 FUOM FKBP5 IL32 ANP32B DUSP1 EGFL7 CKB NONO REXO2 GJA1 COX5B SERINC1 SCPEP1 HNRNPF BCAM EEF1D CMIP FGF12 LAYN FBL CYFIP1 SORL1 HAUS1 GADD45B AKAP13 MAD2L1 TRPM3 GNG3 PRKAR1A HAVCR2 ACTG1 BANF1 SRSF7 FOXM1 RAC1 MSRB3 LYZ IPCEF1 PHLDA1 FUS TRIR PHACTR1 RPS10 TMEM59 RPL13A ARHGAP28 LY96 LSAMP HOXA10 HSD17B11 REEP3 NTRK2 SCAMP2 MAF PHYHIPL ACTN4 SEZ6L ADISSP TNIK ZIC2 IGF1 EMC10 QSOX1 PCDH9 S100A11 OTULINL ADD3 RNASE1 BCAS1 RPL7A SYNE2 SUPT16H ITM2B TBC1D12 GLCCI1 PTPRC NUDT1 CENPM OCIAD2 COMT RNASEH2A PTPRB HIRIP3 PCSK1N FNBP1 NCF2 GNA13 PRDX5 C21orf58 SHROOM4 TMBIM6 MDK VAMP2 PTPRD HDGF NCF4 STOM A2M RAB3IP CDKN3 RNASEH2C PTAFR SELENOW RREB1 PRR13 SEL1L PRKACB SRPK2 RPS6 ACAT2 OSTC DRAP1 EFNB3 ESAM TWF2 CD163 FEZ2 RPL8 H2AC6 BEX3 SH3KBP1 TPD52 APOC1 CHEK1 F13A1 YWHAH ACOT11 IRF9 CDH12 RPL22L1 HIF1A MPP4 ANXA2 TYMS CASP4 EDN1 PRDX1 MGMT ALDH2 LMNB1 IGFBP5 EPHA2 NCAPG EHD4 MARCKSL1 MZT2A CREG1 MATN2 IRS2 ASF1B HERPUD1 FZD4 KLF3 NUDT16 SH3BP5 EVI5 OLIG2 SOD2 JOSD2 SYT1 TSC22D1 CKS2 ARPC3 ITGB2 DOK6 SLC22A17 CDH8 RNF13 SDF2 XRCC2 FOSB HNMT FCER1A CYRIB APOE SPTAN1 MIEN1 CARD16 GNAS ITSN2 FGFR1 CA2 RAP1A CRABP2 SETBP1 CELF4 BEX5 RASGEF1B TRIM22 RIN2 MRLN HEY1 NUP62 SPC25 N4BP2L1 SAT1 MAGEH1 PAWR RPL32 ASRGL1 CDC45 CTXN1 CABP5 CKLF RIMS2 SMC3 TACC1 BCL7C FILIP1L SYNGR2 OAZ1 CD83 RAB3A OXLD1 GLIPR1 RAD21 TJP1 SUMO2 CTSD MAPT PSMC3IP ITGB1 SLC38A1 FIBIN SRSF9 PMP2 RAB13 IGFBP4 CAPN2 REL ARHGAP11B CALM2 TIMP2 ZFP36L2 EFEMP1 CD300A LBH APLP1 HSPG2 CEBPB CAST NAMPT KIF4A YWHAB GRIA1 DCN TMEM100 GPR34 MOB1A SDCBP HCLS1 PSME1 RANBP2 OSM FOXP1 ATP6V0E1 PCBP1 TENM1 ARL4A GABBR1 GLUL ALOX5AP ZFP36 HNRNPA2B1 RBM17 FAM111A MXD3 NME1 SERPINH1 HEXA LAMTOR1 PTPRO SPCS3 BCAP29 GNS NDRG2 GOLIM4 RDX PA2G4 EPHB2 RAB5A CAPG CNP SLC35F6 TRIM28 RPS16 CALR EFNA1 AMER2 DEK HLA-C EPB41L2 HPGDS CITED2 NEFM H2AC20 EML3 PXMP2 TNS3 PSMA4 OPTN PTP4A1 TBCA STX3 SDF2L1 HMGN2 RAB9A PDE4B CAV1 SMAP2 APP BTG3 PLPP4 CKAP2L HELLS BMP2K GAPDH TGIF1 GLRX CADM3 SV2C BGN CLEC7A NTN4 MZT2B PLEKHA5 RHOBTB3 MAP3K8 MYO10 HMGA1 S100A1 WAS TMOD2 MPZL1 SMC1A SSR3 RETREG1 ELOVL5 ATAD5 CD68 ARPC1B CCNH RPS29 PARP9 BRCA1 SAPCD2 ATP5ME CXCL16 UPP1 SFT2D1 FN1 IDH2 SCARF1 SLCO2B1 MVB12A BLOC1S1 LMNA PRDX3 SFPQ UBE2L3 UXS1 SYAP1 CCNB2 SPATC1L APBB1IP TAX1BP3 TMEM59L HADHB CD164 KIFC1 UBE2T TSPAN13 ESRRG LIFR ARPC2 SH3BGRL EIF1 SEC24D RNASET2 PCLAF RAB10 GPR37 RPS15A CHD9 VAPA TUSC3 PLS3 MOK TERF2IP NDN CNTN4 FOXP4 RPL23A COTL1 AP2S1 RPS28 GABARAPL2 MCM10 P4HB WASF2 PTPN6 ORC6 FCGRT TTC9B GTSE1 CHLSN PKP4 FEZ1 RFC3 HPCA SCN3B CDKN2A BLOC1S2 GTPBP8 THRA CCDC50 PTPRK DNAJB4 SRSF2 SLC29A4 PFN1 TXNIP SYNM TMEM233 BAALC STX11 PLAAT3 HSF1 CBX5 KAZN TNFSF13B TUBA1B VMP1 APOD MELK H2AZ2 PLCG2 RAN PGF ABI3 CLMN SPARC LBR RSU1 AIF1L AXL UBALD2 GNPTAB LRP1 LIMS1 GAB1 RBBP7 PFN2 TGFB3 PDLIM7 H1-2 NFIX TENM3 RPL27A DIRAS2 DUSP23 GINM1 TCEAL9 H2AZ1 MKI67 UACA TIE1 CREM RPL18A SLAIN1 ARMCX3 SSRP1 PDCL ELOVL4 AKAP7 BTBD8 NR4A1 CES4A MYO6 ZIC4 MMP16 MAP1LC3A DPYSL3 BLVRA DNAJC9 BTG2 CMTM6 USP2 SYT11 CDCA4 SCG5 GRN PRIM1 MT-ND1 CENPV SAC3D1 BRMS1L SMOC1 FYB1 ANGPTL2 RGCC SOD1 QSER1 CNKSR3 GADD45G NAAA DBI SOX4 MAFB PREX1 GUK1 TIMP3 MAL2 GSN SPATS2L RPLP1 E2F3 HLA-DQA1 TSPO PPP1CC MAST4 MCM5 MKLN1 NICOL1 SRRM3 RAB31 SLBP MSMP NFKBID ATCAY RBBP4 LRR1 PDLIM1 CDK4 TMEM98 TGFBR3L PLEKHB2 RASSF4 STXBP2 CFD MPC1 PDLIM4 RPL21 COA4 RAX2 CAPZB PLLP IFI16 PRICKLE2 RPS2 VAMP8 SMARCD3 TMEM123 RTRAF NDUFB9 PPP1R18 ECHDC2 RFK LSP1 S100A4 PLA2G4C NDUFA5 STAMBP DTYMK SET MGST2 MYDGF SMC4 PPP1CB IGSF6 GABRG2 LILRB4 NFKBIA MEX3A JUN SLC35F5 ZCCHC24 MAGOHB KHDRBS1 DAAM1 MPDZ SHISA5 LST1 RTBDN DCBLD1 H4C3 SGCB OTX2 PXDC1 PALLD HLA-DMA SLC3A2 CAMK2N1 WARS1 DZIP3 MGAT5 DHFR WLS TCEAL2 RTN4 CALCRL MFGE8 PEG10 CTDSP2 KCNH6 PTPRE ITGA5 GPC6 P4HA1 RPL14 STAT3 PPFIBP1 TSPAN7 DTL ADM NCAM1 SST PSMC4 TGOLN2 SLC7A7 SAE1 RPA3 TSC22D3 IFRD1 DHRS3 PCDH17 ZBTB40 TMEM70 UQCRQ ARL4D KNL1 MPHOSPH9 EGR1 CDC25C LSM7 GDE1 ENAH VPS13C TTYH1 FADS3 RXRG JUNB PRCD ARHGAP18 CDH2 NUCB1 SELENOK LEMD1 PTTG1IP IFI44L DUSP2 CNN3 ADIRF SELENOP PLP1 FAM171A1 CD9 EPN2 CHN1 MPPED2 SERPINI1 SASH1 C1QTNF4 MECOM PTGER4 MAD2L2 CENPU RCN2 CTSA TPX2 ABLIM1 RPL13 DNMT1 ICAM2 TMSB10 GLS PPT1 EZR TRAM1 QKI SMCO4 SNCA ATOX1 GALNT18 FOLR2 EDNRB SERPINA1 FAM114A1 SAMHD1 TNFRSF21 ATP1A1 EIF4A1 CCND1 OLIG1 MCM7 PSMB9 WBP2 FCER1G PDE6A PXDN TFPI CCDC34 RPL31 GNG12 SPRYD7 ARID4A RAMP2 FAU SOX2 COL12A1 RPS20 GNB2 RHOG IL1RAP SEC11A CYBB PLXDC2 BEX1 MDH1 ABCB1 BZW1 TSC22D4 ECSCR TNFRSF4 CLDN5 MYCT1 HMGN5 CCNB1 PLAUR CAVIN3 HLA-DRA PILRA HMMR DAD1 DNASE2 NR4A2 ROBO4 CADM1 SAG RGS19 ITGB3BP PPIB IFI27L2 HAGHL DRAXIN CDKN1A CHCHD7 CENPH TRIP6 PSMD6 DDRGK1 NREP MYH9 GFAP KLF4 COX5A ABHD2 ARID1A SH3GLB1 SKAP2 OSTF1 RAPGEF5 EIF2AK2 CCL4 APOLD1 MYLK NCOA7 CMTM5 BCAN MORF4L1 CXCR4 TM4SF1 MSRA MS4A7 RHOC MGAT4A RPS9 ASPH APBB2 VPS28 ANKS1B ARF6 FLRT3 AKAP11 MYL12A WDR76 CBX3 RRM2 CAVIN2 MYL6B CXCL8 LRRC8C EGR2 RPL10 DAZAP2 NOTCH4 CABP2 MIS18A MANF NASP DDAH2 UCP2 MGP NCOA4 CNRIP1 IQGAP1 MZT1 F2R ITGAV KDM3B EPSTI1 RD3L ITGB1BP1 FRMD4B HLA-DPA1 DDX21 MSMO1 CSRP1 DECR1 ITGA10 MCM6 AURKB WIPF1 LAIR1 PAQR4 M6PR MATK ATP6V0E2 KIF5C MAP1B FHL1 CSGALNACT1 HNRNPA0 SLC2A1 ETV1 KMT5A RBP1 DSTN PMP22 CNPY3 SPAG5 AAMDC CDC20 S100A13 GCA FABP7 TAGLN3 RAB11A GNAQ ANTXR1 KLHL5 TMEM50A NMB PLIN2 RPS3A SEMA5A GCSH TNFRSF1A CFLAR SEC61A1 NES AHNAK SULF2 FCGR1A NUCKS1 RNF130 ALDOC MIMS1 ODC1 CPLX4 ARNT2 MAZ EFEMP2 NKAIN4 DLGAP1 TGFBI RNASE6 PLP2 GYPC FBXO2 OGFRL1 ACTR3 NACC2 PLEKHB1 MEF2A PPIA CHGB WDR54 MARCKS MAP1A TCF4 SOX11 CMC1 LIPA SSBP2 TFPT TSHZ3 DSEL MT1E RAB2A GSG1 HCST KIF23 SNCB HLA-DPB1 PHPT1 ARL2BP RNF181 PLPP3 SYNE1 HYAL2 FTH1 SMC2 PEA15 H3-3A AGTRAP CTSZ PSIP1 RFLNB PPP2R2B SCD PTN RBM47 CD37 HBEGF PNRC1 HLA-DRB5 CSTB TM6SF1 ELOB CEP164 DKK3 GLUD1 MMP24OS SPART CDCA5 CPVL SARAF CDK6 LNPEP CRIP2 SAMSN1 COX8A TUBB2B DUSP26 ZNF706 LAMA4 RPS19 HILPDA STMN1 DACH1 NAA20 N4BP2L2 APRT NCKAP1 EIF4A2 MPP3 TMEM170A COXFA4 PRXL2A GLTP DOCK8 TMPO CDCA7 CRIM1 RPS21 NECTIN2 LAMTOR4 IGFBP6 NRP2 NPC2 MCL1 SLC25A39 SLC38A2 CDK16 TMEM200B TUBB4B FSTL1 SGO1 RPN2 GPR183 CYC1 MRPL16 POU2F2 SMTN DCAF7 CCNA2 AIPL1 IFI27 C5AR1 HSPA8 CAVIN1 MSR1 ID2 MRTFB KIF22 HOXC8 CORO1A FBXO5 CSF1R MAN1A2 KIF20B RPL11 LAT2 LGALS9 MYO1B PSAP TMED2 SERF2 RGS2 HMGB3 C1orf54 CXADR CA4 CCDC80 SLC11A1 ABCA5 ANKRD28 MSN SGK1 GMFG GNG5 SEZ6 JAM2 SRI NFE2L2 KPNA2 PLSCR1 COX4I1 INHBB CFL1 TPT1 GNG7 POLD4 MINDY2 PABPC1 DDIT4 PARP14 ATP5MK FYN RRM1 DCK CTSL TKT NR3C1 GUCY1A2 HEG1 NLRP3 COX14 NDUFAF8 THBS1 QDPR GSTK1 RPL37 SPI1 NUF2 HMOX1 FADS1 GPR162 SLA CD69 RCOR2 NFIB DUSP6 SLC40A1 COBLL1 TMT1A PLK2 DIXDC1 TREM2 CSRP2 MTLN CENPW TALDO1 CD302 ARHGEF10 PTPRZ1 LASP1NB PAPSS1 PLD4 TMEM14A CASK VASH1 CKS1B EMP2 ATP5F1A TMSB4X CD4 ISOC2 MRPL12 DDX31 SIRT2 ASPM ENOPH1 TMEM204 FLNB RNF213 CAV2 ECT2 S100A16 KDELR2 RALYL CBR1 CSF2RA HMGB2 RGS10 FAM43A TIMM13 ATAD2 PDK4 ARLN ZFHX3 SORBS2 RDH11 TIPE1 SRARP CTSH ZFHX4 FAM111B TOB1 CLSPN RAB5C SLC35F1 CENPF MCM3 SLC7A1 CIB1 TRAPPC6A CNPY2 RNF19A SLC39A1 INSR SNRPB LSM4 MT1M PKMYT1 SERPINB6 PYCARD ZWINT CBX1 RALY COX7B MIF RPS27 CACNA2D1 KCNH2 PTGDS SINHCAF SLC16A3 CLTB STK4 HCK RPSA RPL28 TIMP1 SNAP25 PLOD2 RPL6 RPS27A EMP3 HLA-B NANS TMEM106C TYROBP MAB21L1 IFNGR2 NDST1 GNGT1 H2AJ C9orf78 S100A6 PSME2 WDR1 DAB2 CMTM7 CLIC1 UNC93B1 AP1S2 SPTBN1 NEK2 CORO1B PMAIP1 LHFPL3 MBP LDHB DDAH1 RPS11 ILF3 BUB3 GTF3C4 SOCS3 CHCHD10 DCLK1 TLCD3B HACD3 BRCA2 DYNLL1 MRPS18A VKORC1 BARHL1 TMEM165 ARRB2 RPS8 TPM1 C1QB CPEB4 PHC2 ADORA3 CCDC167 FIS1 SAMD8 ZNF397 RPL12 PPIC HLA-DMB CADM2 CCDC85B RAP2B CDC50A ATP6V1F LAP3 LPAR6 CREB3L2 PDE6H TAGLN2 MT3 FILIP1 DLGAP5 AANAT FSCN1 ACSL1 SIVA1 TM9SF3 TMSB15B COX7A1 RTL8C RPS12 SPINT2 POLR2F WEE1 GLIPR2 RPS24 BAG1 PRRX1 CD151 MPZL2 TPH1 CD93 SNX5 LGMN PTBP1 LTA4H ARHGEF12 TM4SF18 ADGRF5 TNRC6C ARHGDIB GULP1 H2AX ITGAE CD84 RPL10A KCTD12 ANK3 EXOSC8 DNM3 RAB32 EPAS1 ANGPT2 OXR1 PLPPR1 STX7 PTMS HOXA7 MTUS1 MRPL43 SQSTM1 PRAF2 GALNT14 NUDCD2 DPYSL2 YPEL2 ANXA11 NAPEPLD CMPK1 TF MAOB NHERF2 RASSF2 FABP5 PFKL FMNL2 HINT1 MT2A ORAI2 THY1 PLEK PRC1 RPL35 RPA1 PHGDH ELSPBP1 SELENOS SOX6 ATP6V1G2 SPOCK2 NINJ1 SPC24 COL18A1 RPS5 CYSTM1 MCAM CASP1 CTNNA1 C1orf198 CAP1 MBNL1 RPS7 CKAP5 SNCG ABHD12 SSBP3 CA10 DDX39A TCEAL6 LIMCH1 CDH5 MTDH ZMAT3 GNG13 LYSMD2 CALHM6 RRBP1 IQGAP2 CADPS TEX30 MPG RBPJ LRP10 ALDOA GNAI2 EPHA8 RPL39 HMGB1 CCSAP MGLL CCL3 CADM4 GPR65 ATXN7 TTR HMGCS1 IVNS1ABP TMEM91 CD99 HSP90B1 CTSS NPDC1 EPHA4 HIKESHI PYURF SP100 TGFBR2 NR4A3 RPLP2 SSR4 MT1F TROAP PPM1G LIMA1 PRL SNX3 SEC14L1 MAT2A BTG1 GPNMB ADGRL4 SSPN BEX2 VAMP5 TFRC EFCAB14 RB1 YBX1 ABI1 SPCS2 APLN RGMB TTLL7 PAM UCHL1 RCN1 CA11 FDPS UNC119 CD53 GADD45A MGAT1 ANXA1 STEAP2 NAGK STXBP1 TPM3 RNF7 ABCG2 LAMC1 GPX1 PNKD KRCC1 CD34 DIAPH3 PCK2 CTTNBP2 ITM2A MPHOSPH8 SCRG1 ARL5A SERPINB1 EOMES TCF19 CARHSP1 NME3 KIF2C PGAM1 TRAF4 ALCAM GMNN RNF145 XBP1 ATF3 ATP5F1E AIF1 UNC5D CDC42EP1 RFC2 KCNB1 UBE2E2 AGRN CHN2 RAMP1 TBCB NME4 KIAA1614 GPR155 KIF1B CD44 RARRES2 FANCG SLC17A6 CKAP2 NUPR1 CH25H CCNY ACAP2 LDLRAD3 TMED10 TUBA1A LAMP2 SERPINE2 ATG3 CENPN OLR1 IMPG2 PHF14 SLC25A4 H1-10 KLHDC8A BST2 SMS SCAMP1 HDLBP LAPTM4A MYBL2 VAMP3 EIF3E ZDHHC24 SLC44A1 VSIG4 BHLHE22 ZNF331 FNDC4 IFITM3 PPP1R15A DGKB RPGR CRAT ZEB1 TOP2A TMEM219 S100B RMI2 HLA-E ECE1 GIMAP4 VMO1 RANBP1 ARL2 INSM1 ETS2 KIF14 NABP1 HSPE1 GNG11 FAM171B COX17 RAB20 TK1 RPS27L RTN1 EIF4A3 MIS18BP1 HNRNPAB CLEC2B SMARCA2 TSPAN6 MRPL51 PDGFB HES1 OLFM3 RDH12 IER2 CHMP1B EVA1B MLLT11 TNFRSF12A ERBB4 COX6C CD81 CEP15 TMX1 COL9A3 TULP1 UBE2D3 GABRA1 IFTAP LSM5 ENO2 CAT BCHE FNDC3B MTCH1 MGAT4C IGFBP7 CDT1 COL4A2 CALB2 ASAH1 FCGR2A POMP ENO1 SELENOM PRR11 SPATA6 S100A9 UBE2S NOP10 LY86 CYFIP2 AAK1 RAD51AP1 NDC80 MORF4L2 DUT USP1 SH3BGRL3 HTRA1 RHOB PPP2CB BID THEMIS2 STAB1 DMD CEBPD LCP2 KPNB1 NRL MLEC RNH1 NENF EEF2 IFNGR1 CST3 FANCA KIF11 KNSTRN ARPC4 CNTN1 CCND2 ADI1 EFR3A HP1BP3 SERTAD1 YBX3 LIG1 LAMP1 ABRACL TPM4 FAM234B HLA-DQA2 C1QA PLEKHA1 RTF2 HLA-DRB1 ACTR2 FAM169A FAM89A ACAA2 GFOD1 UNG LY6E MVP SMIM30 ATP1B2 MAPRE2 DYNC2I2 CPNE4 ID1 NMRAL1 ITGA6 NUSAP1 CTNND2 DEPP1 TOMM7 RPL34 RPL9 SPEF2 ITPRID2 LAPTM4B EVI2A ADAP2 MACROH2A1 SLC1A3 CRY2 SERPINF1 TAGLN SLC31A2 FXYD5 PLD3 EMP1 IDI1 GNB5 ZC3H6 FAIM2 HOOK3 RAB7A IFITM2 CIRBP NDUFB3 KLF9 ID3 PTTG1 HNRNPUL1 METRN ARPC5 RAI14 TBXAS1 PTMA KALRN TUBB STX4 ESM1 TACC3 PODXL MNS1 LTC4S ZIC1 CNOT4 SYPL1 TUBA4A RACK1 SDF4 COL9A2 GNB3 PON2 ADGRG1 MFSD1 CDC6 BTBD3 CD63 PABPC4 ILF2 CRYAB CBX6 SPAG16 WWTR1 GUCA1C MS4A6A HSBP1L1 NDFIP1 CCNL1 APLP2 SLC4A7 FOXN3 CTSC CHMP4B ZYX PDLIM2 IFI30 UBE2L6 PTPRN2 RPL36A TNFAIP3 PREX2 RCVRN SEMA3E LSM3 LHFPL6 ATOSA CDK1 TNFRSF1B RFC4 TGFB1I1 CLDND1 NRSN1 CELF1 SPP1 MAK GALNT10 EVI2B CPM SNTB2 DOCK6 CLIC4 CSPG5 TYMP ELL2 CD14 PDIA3 FKBP1A IFIT1 PSMB8 RPS4Y1 ZNF385D TMEM242 PBX1 NSD2 RABAC1 UBA52 GOLM1 CAMK4 CD59 PKM H2BC21 MAGI1 MIF4GD ZC3HAV1 SCG2 PCOLCE2 VIM EHD3 CHGA ZEB2 CHL1 MCM4 BIRC5 HSBP1 OST4 PCP4 TPP1 ENDOG SPECC1 PACC1 SIGIRR NAV1 FOS PDGFRA GRIK4 CCN1 TNS2 LDHA EEF1B2 PLOD1 PFDN5 GSTT1 RNF149 DRAM2 PTPRF PRDX4 CNGA1 TRIM2 JAK1 NCAPH2 C3AR1 ANKH FKBP10 MEIS2 RBFOX2 IL13RA1 ROGDI LCP1 SESN3 PLXDC1 TLN1 PCBP4 RASGRP3

Column: NIHMS1525286-supplement-Sup_Table_4.xlsx-G3-2-Unnamed_0
Caption: both tumor cell clusters, and non-tumor cell clusters (i.e., endothelium, monocytes/microglia, lymphocytes) (Extended Figure-6, **Supplementary Table 4**)
Genes (2240): PPCS MCM3 NOP53 ZNF385A C19orf53 TSC22D4 TMEM45A SNX5 BID CMTM7 CCDC50 STX7 ZC2HC1A JMJD1C FRMD4B COX14 WBP11 NAMPT RAMP1 C1QBP CYB5R1 CBX3 RUFY2 PPP2R2B FCGR3A LIMD2 HSPA1A TSPAN13 RWDD1 NCAPH IFI6 ALOX5 GNG3 WEE1 TAF9 DISC1 RAB10 RHOG SYT16 RHBDD2 SUZ12 ITFG1 BORA GATM CAT MS4A6A SIGLEC10 LSP1 CSTA TYMS HLA-DMA MSI1 ABI3 CXXC5 PRAF2 NCAPG COTL1 CD164 SPDL1 RMI2 TMED4 XRCC2 MAN1A2 DHFR MYO9A NUP214 SSR1 CHRM3 GIMAP4 GINS2 PTMA MATN2 RAB7A GOLM2 ZBED8 RSL1D1 ZNF428 BEX1 TMEM230 CCDC34 TIMP1 SRGN RSL24D1 CNGA1 ARL4A CD82 NAP1L3 NIPSNAP3A AFAP1L2 RIMS2 CCSER2 COPS6 CRIPT SMIM26 TDRD7 PSME1 RAP1A PGLS CPM ARHGEF2 TLE1 CFL2 ZNF791 MFSD1 CIRBP PPIA RAB8A GPNMB CHEK1 FOXO3 PYCARD SNRPD2 FBXO3 CHL1 DCTN3 PSMG2 ERI1 C3AR1 BCAS2 ST3GAL5 STK17B RB1 SLAIN1 BCL7A AHCYL1 SLC24A2 ARL6IP4 CENPU LMBRD1 SNX2 MMP16 FBXL5 ALKBH7 TYROBP PRR13 RCOR2 WDR11 SNAP23 ATP5MC3 CHLSN BARHL1 MOK ASAH1 PEA15 PLEKHB2 DNAJC12 PEBP1 NDUFA3 SORL1 GNG12 RTF2 COXFA4 WDR83OS WDR1 CDH18 CAMK2B ATAT1 DSN1 CEBPB PRRT2 SYT12 SCG3 AP2A2 CDC27 CAPZB PNKD SLC1A3 CCDC77 DACH1 MXD3 TMEM233 UNC93B1 CHD9 YPEL2 DNM1L ANKRD28 TTLL7 NFE2L2 ARLN PFKP IFITM3 ITGAV NDUFC1 NPEPPS RAD51AP1 ATP1B1 AANAT PHACTR3 TPM3 DKK3 SKA3 USP15 ARPC1B HMOX1 EIF2S3 TPM1 ACTR3 FYB1 TLE3 ABHD2 PTMS FGL2 ATP5F1A FDFT1 KIAA1614 DTYMK SPAG16 NXPH1 XRCC4 NOVA1 RAP1GDS1 RCHY1 FEZ1 C2orf69 GPR65 RBX1 FCER1G NOSIP VSNL1 TREM2 PIM3 GRINA CALM3 TSPYL1 FOXM1 ENDOD1 TRA2B HLA-C ME2 TRIM9 FABP7 SCAMP1 FNTA CTSD LACTB SYPL1 TMEM165 PRC1 SPC25 CPAP ATP6V1G1 NACA ERP44 ASIC4 NDUFB2 MRPL33 DUSP26 DAD1 RRM2 COPS8 ATF6B TERF1 LITAF AOAH TSPAN6 GGH FLYWCH2 AIG1 MYO1F GPR75-ASB3 CTSL RAB3IP CRX BCAP31 DNAJC9 NARS1 SUCLG2 CLNS1A GNAI2 TMCC3 RTL8C CNBP THBS4 SRSF2 RND2 DNER CD44 PPP2R5C OXA1L HLA-DQA1 COA3 MRPL3 CHN1 PSMB8 FOSB NT5C PCNP PSRC1 LILRB4 PERP MAP3K1 CEP55 MYT1L AIP LST1 HYLS1 TBCB ANKRD13A TATDN1 OCIAD1 GPR82 C21orf58 ASPH EXOSC8 PCSK1N SESN1 GPR183 SEMA5A SKAP2 SDF4 TMEM9 SPOCK1 CDCA8 THEMIS2 A2M CNTN1 ATP6AP1 KTN1 EBF1 ADPGK TRMT9B TSG101 EFEMP2 PLEK UFL1 TMEM255A ADGRL3 AP2M1 TMEM256 NUDT22 TRIB2 CDK5RAP3 TOMM7 UQCRC1 TUFM RAB5IF MAP1LC3B2 NECAP1 CTSB MPP4 SLC25A39 FAM89A BCAS1 GNG7 MAP3K13 VGLL4 RNASEH2C TALDO1 DDX51 TMEM205 EIF4E CKB TTC9B ENSA LBR SIRT2 HLA-DPB1 SCOC HDGF PPP1R2 GCA NRN1 MPHOSPH9 HEPACAM TCF4 NDUFB4 IK TXNL1 CKLF NUDT16L1 OLFM1 SNRPG TCEAL6 AHSA1 TMCC2 APIP ANAPC5 APOC1 USP1 PHF14 STMN1 MOB1A PARPBP INA ETV1 RRM1 NREP MAP4 ANKIB1 RDH11 OTULINL GNAI1 KCNAB1 SLC3A2 DOCK8 GLB1 LRRFIP1 ATP1A1 PLBD1 UGP2 ARL3 CEP41 NXPH4 POLE4 RALY FUNDC1 DTX3 HEXIM1 SERPINA1 STMN4 RICTOR LGALS1 PITHD1 MRPL23 COPE RCAN1 TULP1 EID1 DRAXIN IL6ST LYL1 PSMD14 DEPDC1 MT1E SMC3 DDIT4L RPS6KA5 DYNC2I2 EML1 RTBDN MEF2C GHITM HAVCR2 STX3 FOXN4 CPLX4 CDC37 FAM177A1 EVL PAPPA2 VPS29 RILPL2 NTF3 PRPSAP1 GNG2 MRPS18A KCNH2 KIF11 HELLS SKIL RPS19BP1 SGO2 NHLRC3 MED19 HLA-E FBXO21 ZMAT4 TRIP6 STK17A COMT ISG15 LMNA MYCBP2 PRPF38B ETNK2 ADIPOR1 MVB12A RTKN SLC31A2 PSIP1 RAB14 PLD4 SLC11A2 DICER1 PDE6H PARL TAX1BP1 CD86 SNX22 GMNN IP6K2 SYNCRIP PMP2 VAMP8 MDH1 DAPL1 MOAP1 TMA7 CENPH CAST UBL5 RPS6KL1 MS4A7 RGS1 PHLDA1 MTFR1L GTF2I PNMA1 GGNBP2 MEF2A PJA1 KCNH6 TOMM22 ANAPC16 FBXO7 IDH2 STK4 ATP1B3 DDIT4 UQCR10 DENND10 CCAR1 TMEM258 SLF1 SCAMP2 LPAR6 TIMP3 PTPRE TSPAN7 CKAP2L CSDE1 PDHB MYL6 S100A16 LRR1 ERLEC1 PSMB2 RRBP1 SELENOK RBIS EMC2 CXCR4 HPRT1 CEP15 TMED10 SLCO2B1 TPX2 C12orf75 PLXDC2 ATP6V1B2 RPRML NBR1 AASDHPPT CRABP2 HNRNPR PLLP NDUFB3 KLRC2 TMEM160 EPHB6 PMVK DTL PIGS APBB1 FGR SDHC CPNE2 TTYH1 PDCD6 ASCL1 CD53 AKAP13 RTN3 SCAND1 ADRM1 CMPK1 SERPINB1 ETHE1 GAA ECHS1 CLSTN1 CAV2 COX20 VWA1 GPC1 NDNF MAT2A ATP5ME S100A4 GRB2 BUB3 ARL6IP6 DDOST WFIKKN2 TOP2A VSIG4 ZNF24 TM9SF2 PTBP2 NUDCD2 SOAT1 SLC43A2 NRXN1 DCXR INSIG1 SDHB H1-10 MLLT3 SMPD1 ADORA3 SLIRP GLRX5 BIN1 MPC1 ZHX1 LGALS9 RSRC2 RPN1 SKA2 FIBP MGST2 LUC7L CHPT1 ATP6V1G2 WDR74 RORA NDUFB11 ATP5F1B ARL4C NDUFB5 PDC CLIC4 POMP ALCAM AP2S1 KIF23 IFI30 PPP2R2A TERF2IP LMNB2 SRI NDN PRCD SLC13A4 SYF2 NDUFS8 MKKS FKBP8 GLT8D2 PDK4 GPBP1 ASH1L VKORC1 CCNI2 ZNF704 CD37 SCN9A ZNF90 TMEM38B PCBP1 CENPV RNF7 TNFSF13B TAF1D HLX DNAJC3 CD163 CDK1 ATP5PD NBEA N4BP2L1 SOX9 JAK1 LIMS1 HDAC2 PDLIM1 GTF2F2 ANO2 ARHGDIB CCND1 RTKN2 FEZ2 CADM1 PIP5K1A KLHDC2 RBPJ SELENOP FIBIN DIAPH3 ZFP36L1 PCMTD2 CD302 MED29 ANLN SAMD11 TLR2 SERTAD4 LTAP1 ANKRA2 BRI3 RARRES2 NEK2 NAXE SNRPB PRR11 CLEC12A C6orf62 ACAT1 NDUFA10 COL20A1 ZIC1 SLC1A2 FAAP20 TCEAL3 PARVG RAX2 UQCRQ DST RTRAF RO60 NCAM2 DNAJB14 SLTM COPS4 OMG MMADHC TUBB2B PRSS23 WBP2 COX5B DYNC1LI2 UBE2H SSTR2 MPHOSPH8 MORF4L2 RABGGTB BLVRA ARC PDE4B FGFR1OP2 DNAL1 COPS9 SMAD2 MRPS6 ATP2B1 DR1 JARID2 SLC11A1 HM13 TM4SF1 CALHM6 CXCL16 TPI1 PPDPF VPS28 UQCRC2 CEP70 TOB2 PSME2 SBDS PCLAF TAL2 IVD CLEC7A KIF19 SKP1 CADM3 CLCN3 ATP5MF ANXA6 ITGB3BP FANCD2 CCNB2 S100B CEP350 GABARAPL2 BMERB1 FKBP1A TGOLN2 KLF4 C11orf58 PLSCR1 LAMTOR5 AURKB GABRG2 SPAG5 SCAF11 C14orf132 PRRC2C GSTT1 MAP1LC3A SIVA1 KIF21A ARID2 VTN MRPL57 ARGLU1 CDO1 G2E3 CEBPZOS DDX54 CNIH1 ATP6V1D TYMP SNX32 RPL22L1 DNAJC15 QDPR WASF3 PLAUR TAPBP ACSL1 FCER1A C1orf21 TSPAN15 CEP170 CASP3 PDIA4 HHEX SOX2 LSAMP ID2 PLK4 REL GFAP YEATS4 ZKSCAN1 RNMT CD48 SPCS3 AK9 MAB21L1 GSTO1 LCP1 CENPW RAB6A BIRC5 ARF6 BNIP3L MAGED2 APOLD1 NAGK ERCC1 DAZAP2 FAIM2 TRAF4 LAMTOR2 LAMP2 CCNH SGCB LPCAT1 SSBP1 ALKBH5 NLGN1 SSBP2 MT1X GNB5 HCLS1 SAMSN1 ERP29 SHISA4 DBF4 NUF2 CERS4 GLTP CEBPD NEU4 CIP2A PLAT TLE2 VXN MNDA CPEB4 ENTPD1 LIMA1 NSG2 LAMTOR4 RCVRN EPN2 FBXW7 DNMT1 HSP90AA1 PRELID1 NME5 CLN8 KDM5B EIF4EBP1 TAF9B RD3 TNR RUNDC3B RPA3 USP2 GTPBP4 PLIN3 KRAS PGRMC1 DDX3X ZBTB20 GADD45B ZNF326 ATCAY CDC34 TSSC4 DZIP3 SESN3 MAGEH1 NCAM1 ATP5F1D RFC4 SELENOT ITGAE GMFG YTHDC1 NDUFAF3 PHLDA3 HSP90B1 AIF1 KDELR1 OIP5 SQSTM1 MYDGF HOPX CHGA NAP1L2 TMEFF2 TNIK CEP135 GOT1 DVL2 CDC6 SMIM30 DCTD FSTL5 HEXB CCNA1 SGCE SMC4 GPM6B CENPA RGS3 ATXN7L3B MT3 BAG1 EIF3H PLAAT1 CIAO2A MRPL55 ECHDC2 PPFIBP1 PPIB SLC25A53 ZMAT3 PSENEN IL13RA1 SRSF7 AIPL1 PLIN2 CASP4 TBXAS1 SLC38A2 TUBA1A MIF ARL2 OS9 DRAM2 ANXA7 LRRC24 ISOC2 FUCA2 FAM171B TACC3 CYC1 KLK11 MAP1A PPP1CC PACC1 TRAM1 ERGIC1 ZC3H13 OLIG1 TARDBP FXYD5 PTEN CDCA2 PLPPR1 TMEM70 MFF PNISR TMSB15A HIGD2A WASHC4 PHLDB1 KDELR2 FPR1 MZT2A NIPSNAP1 SMO SUPT4H1 DECR1 GET1 ISOC1 GNG5 PCARE ATG3 HES6 LYPD1 CBR1 C1QB TOB1 ZBTB18 ARMCX3 TTR SH3GLB1 ECI2 ATAD2 C1R RIOX2 NAP1L5 BAALC TPST1 PRPH2 RXRG CTSC PCM1 SULF2 SMS ADAP2 NRCAM SSU72 KAT2B ACBD5 BRK1 HTRA1 LHX1 NPTX1 PKIB HIF1A SECISBP2L UBB ITGB2 HACL2 KIF2C ZFP36L2 OSTF1 GOSR2 MAFB CDCA7 C5AR1 TCEAL4 GPR17 SRRM1 RABAC1 SYT11 MAP2 CENPN CLEC4A UBE2L6 KIFBP CCNA2 APBA2 KNL1 RRAGA RAN NACA2 SRRM4 MEGF11 CD300A SHARPIN SUN2 NKAIN4 C2orf80 SMC2 HPF1 STAMBP CCDC47 SLC29A4 FCGR2B DEGS1 SSR3 NECTIN2 VDAC1 IRF8 C1QC RGS10 LYST CNTNAP2 APRT FABP5 APLP1 AKAP12 IGBP1 ZFP36 NEURL1B BLVRB ANXA1 SMIM29 RGS2 BRCA1 HDHD2 ISG20 SH3KBP1 ALDOC TCEAL2 DLGAP5 CLDND1 CD68 TNK2 EDIL3 UGT8 RGS19 PABPC4 PHPT1 ABCA1 HLA-DPA1 MRPS21 CDC42SE2 VRK1 DDX39A LHFPL6 MT1M PRDX3 INSR MKI67 OLFML3 CIB1 LYPLA1 KIF15 TMEM219 JOSD2 GLRX LUC7L3 ENY2 PNMT SLC25A37 ATP6V0D1 LMO4 RNPS1 POLD4 OSBPL6 GPR160 CYTIP YWHAG RHOC TAF7 TUBB FNBP1 GPSM2 NLRP1 PIP4K2A PAFAH1B2 SAE1 PYGB SPCS1 CADM2 RP1 KBTBD2 SOX6 UBL3 LAPTM4B ZCCHC12 SNAPIN NAA20 TSPAN5 SELENOM STX10 CAPZA2 TMX2 MAL2 ATP5F1C ARID5B MARCKSL1 ELN DHPS SCD5 SLC44A1 SMARCD3 HSD17B10 DNAJA1 PCMT1 HADHB EIF4G2 PTGR3 GSTK1 GPX4 LAMTOR1 SRSF3 RAB13 PSMC3IP TMEM14A C1orf198 PRTFDC1 HP1BP3 PTGDS BEX4 TAF11 SPON2 PTPN13 CCDC12 KLC1 DIRAS3 SERPINB6 CLEC2B PIK3IP1 RNASE6 NR4A2 SLC25A24 GGCT PLAAT3 IFT57 EAPP NDUFB9 PTRHD1 ORC6 MED7 ARL2BP MIF4GD IMMP1L DYNLT1 GRIA2 TKT FUNDC2 HSBP1 POLR2G AMER2 NDUFA13 RIT2 SEC11C UNC119 SPTBN1 GPM6A TCEA2 TIAM1 NEDD8 CALR SPG21 URM1 GTF3C6 CRY1 NBPF1 CTHRC1 RFC2 CAPN2 SNRPD1 SDE2 CWC15 UQCC2 ALDH2 METTL9 ETS2 HEY1 DCT H2BC9 ATRX SMAP2 ZWINT ESCO2 EZH2 PDGFRA CDK2AP2 GNAS SCP2 UXT ARPC4 HLA-B SLC16A3 CNPY3 HNRNPU ATRAID NES KIF3A EIF3G CDKN3 METRN BEX2 BCHE LIPA LEPROT MCM10 CLU IDH1 PYGL NBEAL1 AUP1 ORMDL1 PLPP3 CADM4 MRPL20 GLO1 CD1D CNN3 BUB1 MAGOH CDC42BPA SYT6 COXFA4L2 EIF4B TNFRSF1A TIMELESS PIMREG ATP5MK FCGRT LGMN NTRK2 NECAP2 FLRT3 TMEM59L LUZP2 MYC COX6B1 DNAJC8 PPP4C NMU IFNGR2 CCDC85B COX6C APBB1IP SMIM14 PLP1 HJURP RANBP1 MCUR1 UBALD2 ATP1A3 CENPE THRA PHAX CHAF1A CACNA1G RAB3A DCAF7 GET3 ENO2 SH3BGRL3 C12orf57 PPP1R15A GLCCI1 TMPO XRCC5 CAMTA1 GYG1 HSPA8 PEPD AAMDC GNPDA1 CD9 MPZL1 DCP2 ADD3 QKI GPR155 MLLT11 RPL17 VAPA EMC10 CARD16 SNX10 PPP1CA GNAT1 DNASE2 HSPE1 CORO1B FUT9 DHRS7 DUSP6 MGAT1 EVI2B EOMES SAG MGLL TRAPPC4 PTPRN CLTA NUDT16 PAM SRRM3 FKBP2 NEUROG1 PCBP4 TMEM147 CNP ATAD5 ETFRF1 RGCC DBNL C1QL1 P2RY13 OLA1 ZYX CBX6 MYO6 GDI2 GUSB THY1 CNGB1 CORO1A NFIB SLC12A2 CYTH2 PICALM SLC16A1 ACSL3 RAB18 NDUFC2 SCPEP1 SLA LHFPL3 GNGT2 CAPZA1 SPECC1 KLF6 PEG10 PSAT1 NMI ZFAND5 SPRY1 IL10RA TMEM106B LY96 HSPA2 APMAP MICOS10 AZI2 UBE2D3 INPP1 CXADR SYNGR2 PAIP2 DYNC1H1 CLPP CLDN10 BCAN PRMT2 MSMO1 EPS8 SUMO2 RACGAP1 TM6SF1 ACTR2 DTNA SV2A C1D BROX CFD PDIA3 MAP2K1 CENPL IFI16 BAX H2AZ2 CREG1 UBE2C IGSF6 PIF1 NANS CTSF RPGR S100A10 MAK UBE2S ATP5PB CLTC GTSE1 FXYD6 NASP GALNT11 DRAP1 ANKS1B TRA2A KIF22 ANXA5 PPP1R9A NME3 HNRNPF THSD7A TOP2B RAB31 TSPYL2 PSMA4 WDR13 NICOL1 NUDT1 CDC25C PCDHGA12 SFT2D1 KMT2E NDUFB1 GRHPR DCK SDC3 GPC6 CHCHD10 TXN BAMBI SELENOS ATL1 ANKRD12 VMA21 MFAP4 KIDINS220 TMEM9B SERPINE2 IFT25 DNAJB11 FBXO5 EPRS1 DNPH1 AKR1A1 LSM7 SLC40A1 RFC1 CHMP1B SPAG7 TMEM50A ZFAND6 MRPL47 ACTC1 PDE6G ZSCAN18 EMC1 EPSTI1 TNFRSF1B DDX52 PARK7 LYN AMN1 RER1 BLCAP PTPRD APOD TTK CTSZ CCT8 KIF5B RHNO1 ANAPC11 CDK6 RAD23A HIP1 COX7A2L HMGN3 BTG2 CALCOCO2 ALDH6A1 MTHFD2 GPANK1 NFIX PDLIM4 FBXL15 FOXN3 TRAPPC3 BASP1 SLITRK2 POLR2F LPCAT2 AURKA TXNDC12 PSMA1 CHURC1 CCL3 FKBP5 RCN1 SNX3 PHACTR1 GPSM3 IER3 MSN ATP5MC1 PPP1R7 MRPL34 POLR2J DUSP10 RNASEH2B YWHAE TIMM10 AP4M1 SEC61B EBPL CYBB ELOB ATP1B2 TXN2 UBE3A FERMT1 NOL7 ACADVL NEMF HLA-DRB1 PPP3CA MEX3A OAT SRP9 IRS2 SLC25A3 SERPINB9 NAA38 GNGT1 PSMA7 COX7B HIGD1A HLA-DRA DEPDC1B HAUS1 SPI1 CD14 OXLD1 SYT4 DCX CMC2 MAP4K4 PON2 CLK1 NUSAP1 PPP1CB UFC1 ARMCX2 MRPL24 PPIL6 IQGAP2 FZD3 DDRGK1 GRN LAPTM5 HMGA1 TAOK3 OLIG2 TBCC BTBD8 RNASEH2A NTRK3 PNCK HEPN1 PPP2CB CRMP1 MAP7D1 SPINT2 PJA2 ATP5MGL BBLN TIMP4 FCGR1A ARPP19 BST2 BEX5 SVIP BLOC1S2 STARD3NL GIPC1 NLGN3 REX1BD YWHAQ CYTH1 LYRM1 CNIH4 SNCA MICOS13 SPA17 EIF3M LCORL DDR1 DAB2 PYURF NELFE RNF149 LY86 DDX21 CABP5 LAP3 NHLH1 RAB2A UQCC3 ZBTB38 FBLN1 GABARAPL1 PTP4A3 YPEL5 C1orf122 RAB22A TAC1 PFDN4 DDX11 MIA3 MDK CCNB1 PODXL2 DRC8 NFIA PBK ANXA11 GAN HCST SRPK2 MYL12B PSMD7 PHGDH NDC80 ITM2C CCNDBP1 SCRG1 SYNE2 DLD CKS2 RHOT1 CYB5A KCTD12 PUF60 MCM4 ZNF226 COX17 CADPS MMD NOP10 KCNA5 RNF13 CSF1R ARHGAP11A GLIPR1 TMEM59 MTHFD2L NSD3 CPNE1 TM2D3 ACTR10 CAV1 RNASET2 CKAP5 SPRY2 RASGEF1B TMT1A FGF12 EVI2A CSF3R CLASP2 MGP SOX4 ETV5 RTCB KIFAP3 UBE2B RBMX ODF2L TSC22D3 HADHA LRP1 ENDOG GPR34 STMN2 TGIF1 PDLIM2 KIF4A NTM CENPK DDIT3 SLC8A1 PLPP4 IGSF21 CNDP2 TCF25 CEND1 POLR2L SPARCL1 EGR1 VAMP3 TTC1 TNRC6B MAF1 SLC35F3 ATP6V0E2 SRPX ZNF385B IVNS1ABP EXOC7 TMED9 CDC20 VMP1 BARD1 TMOD2 TIMM17B CLSPN ST14 DNAJB6 TMEM179B VCAN COX8A PNMA2 CKS1B RNF113A MED30 ACAA1 CIAO2B CALD1 TCEAL7 NSA2 SEC14L1 TSPO AKIRIN1 GSTM3 ZEB2 IGFBP5 NCF4 SMDT1 PLK2 NDUFA6 ENHO LTBP4 CEP97 PPT1 CPE MCM6 GADD45G HNRNPH2 BAZ2A PSMB7 NAAA MIS18BP1 FAM162A LRRC4C RBFOX2 VDAC3 LYPD2 FSCN1 MAPRE1 PDCD4 MATK SSPN MATR3 KIF18A NAV1 KCNIP1 SORBS2 PAQR4 HMGB3 NCAPD2 SLBP COMMD8 TNFRSF21 ANXA2 LAT2 CSPG5 ENC1 ZNF397 TTC19 DGUOK PSMB3 NDUFS7 ALOX5AP CD74 SRRM2 SGO1 CASP1 LCP2 ATP1A2 RGS18 COX16 PNPLA8 PPA1 IFITM2 SCNM1 CTSH EIF2A GTF3A GIMAP7 TNFRSF12A MTX2 KIF20A GLRX3 NDUFA5 ITGB8 EMC7 POLR1D ITM2A C1QA C1orf162 CEBPG INPP5F CSF2RA MRPL50 HCK ACTG1 ITPA HAT1 METTL21A CREM MRPS15 APOE CTBP2 FZR1 ATAD1 NCOA4 TPP1 SAP18 BOLA3 IMPA1 PILRA CD47 TUBG1 HMMR XBP1 RBM39 ABRACL SLC25A11 CAPG ENAH ZBED11 GAPT SAMD8 ARHGAP5 SLC22A17 RBP1 TMX1 RNF11 BRCA2 MAP3K8 CLEC10A HSPA9 NUTF2 MTDH GAMT IDH3G TPMT SCG2 DAAM1 CDKN2D ZFR LGALS3 FHL1 C3orf70 TROAP CTSS SNRPD3 PTPN6 SPARC WLS DSEL ARRB2 UBXN6 TK1 HINT3 CDT1 MED31 MSR1 MTCH1 ADAM9 ALDOA MORF4L1 CAMK1D PROM1 PRKACB SLC7A7 EIF3A HNMT MCC PSMB9 SACK1D ATP5MJ THYN1 SMIM20 UQCRFS1 DERA CCDC121 CBX5 NPC2 AUTS2 RAB32 PARP1 KCNE5 HMGN2 WASF2 CD59 TRIM13 RSRP1 ILK VSIR REEP5 NUDT3 C1QTNF4 ECT2 IL10RB EMP3 CITED2 TLN1 DNM3 AURKAIP1 YBX3 LRRC38 DNAJC4 LAGE3 LIG1 OGFRL1 DPP7 RNH1 RPN2 LMNB1 CNRIP1 PCLO CCNL1 TBR1 JAML NDUFB7 CISD1 SLC35F1 ZBTB16 SMARCA5 POLR2K EMC3 RNF181 CCDC82 TRAPPC1 PWP1 COX6A1 KIFC1 H2AX PLAGL1 C1orf54 DGKG SPATA6 KNSTRN PRCP OCIAD2 PIGP CDCA3 FNBP1L VAMP5 PLGRKT DPYSL3 KIF14 RHOB ATP5PO PLK1 HPS4 TMEM123 MARCKS SLC25A42 FAM161A GOLGA7 GAS2L3 XRN2 CDK19 REEP3 TP53I3 MCM5 BNIP2 ASRGL1 TPD52 SNAP25 CHMP4A MT-ND4L PPP1R18 PTPRC PKM QSER1 DDT CD200 FERMT2 CDC25B IL18 PSMD12 BTG3 LTA4H ACAA2 TCOF1 SOD1 RCSD1 EIF1B RNF8 APP TRAPPC6A SAR1B CA10 SPCS2 LAMP1 CCDC88A ZFHX4 EDF1 AXL SLC18B1 PTPRZ1 P4HB JAM2 HLA-DMB GPR137B NENF CPVL MANF MGAT4A EIF6 ARID4A SPART SERBP1 PAPSS1 SELENOH RPA1 DDX17 SCD PPM1B RAB5C EIF1 CSRP2 MRPL14 GYPC COX5A SP100 LAIR1 NDUFA11 TLCD3B SCG5 MALSU1 TRMT112 ELOVL5 ASPM PMP22 ATP6V1E1 NPDC1 PCSK2 ARHGAP18 ZNF462 ATP5PF LRPAP1 LAMA4 SSRP1 PFN2 YIF1A ENOPH1 CMTM6 SNRNP27 CMTM5 NINJ1 OSBPL1A TMEM14B NDFIP1 ELF1 ATP5IF1 CD84 NSD2 ROCK1 NDRG2 GPR37L1 CCDC172 IFRD1 RASD1 EIF3D NDUFA1 CLEC4E HLA-DQB1 SUGP2 HRK IFI27L2 FEN1 MT1F GAP43 IDI1 CRISPLD1 PRIM1 ETFB CNOT4 PDCD10 RUVBL2 ISCU PCDH17 SAMHD1 DUSP16 TSPAN32 RNF175 BICD1 IMPG2 BUB1B SF3B1 RIMS1 GADD45A LEPROTL1 DDX24 MRPL41 NISCH CTSA UBXN1 EPB41L2 ANP32B RFTN2 IER5 DNAJA2 KIF20B ZCCHC24 TMEM14C CHID1 NFU1 DUSP23 PLAC8 MAPT TCEAL5 PSMA5 BCL2L1 HEXA MYEF2 TMEM100 BEX3 RASSF4 TGFBI NIPBL RPSA2 HPCAL1 PSMC5 PIM1 TCEAL1 MT2A EMC9 SON HSD17B4 SDHD CD99 BLOC1S1 PRDX6 SLC16A11 CCND2 S100A11 TAFA4 TMEM243 ZNF331 SEMA3A USP11 CSNK1A1 HNRNPAB C3 ROM1 HSD17B12 ZNF706 PSMB5 EIF2S2 RTN4 CDCA4 RPH3A CD46 FCGR2A YBX1 TOP1 KMT5A SNX6 SNX17 TIMP2 CD81 MS4A4A ACAT2 HACD4 PLEKHB1 SLC25A4 ADISSP LYZ HIRIP3 PPA2 RAB5A USH2A
